Source: Rummagene, which extracts columns of genes from supplementary tables. Genes are given as human symbols even where the study used another organism, and not in the table's order.

Genes (726): AARS1 ABCB4 ABCB7 ABCC9 ABI2 ACADL ACADS ACADSB ACLY ACOT11 ACSL1 ACSL6 ACTA2 ACTB ACTN1 ACTR1A ACTR1B ACTR6 ADAM22 ADAMTS20 ADCY6 ADD1 ADD2 ADD3 ADGRE1 AHCY AHSA1 AK5 AKR7A2 ALDH1A1 ALDH2 ALDOA AMPH ANK1 ANP32A AP1B1 AP1G1 AP2A1 AP2A2 AP2B1 AP2M1 AP3B2 AP3M1 ARF1 ARF6 ARFGAP1 ARHGEF2 ARID3A ASAP1 ASAP2 ASH2L ASS1 ATE1 ATL1 ATP12A ATP13A1 ATP1A1 ATP1A4 ATP1B1 ATP1B2 ATP2A2 ATP2A3 ATP2B2 ATP4A ATP5F1A ATP5F1B ATP5F1C ATP5MF ATP5PB ATP5PD ATP5PO ATP6V0A1 ATP6V0A2 ATP6V0D1 ATP6V1A ATP6V1B2 ATP6V1C1 ATP6V1D ATP6V1E1 ATP8A1 ATXN10 AUH BARHL1 BCAN BCAR1 BCL2L13 BIN1 BLZF1 BMP2K BRCA2 BSG BSN C1QA C1QB CALB1 CAMK2A CAMK2B CAMK2G CAMK4 CANX CAPN2 CAPZA1 CAPZA2 CAPZB CARD14 CBLN1 CBLN4 CBR1 CCDC9 CCT2 CCT3 CCT4 CCT5 CCT6A CCT6B CCT7 CCT8 CD9 CDC42EP4 CDH26 CDH5 CDK5 CEND1 CHD1 CHMP5 CKB CLDN11 CLTA CNP CNTN1 CNTNAP1 COPB2 COX4I1 COX6C COXFA4 CPNE2 CPNE6 CPNE8 CRMP1 CROT CSE1L CSNK2A1 CSNK2A2 CTBP1 CTNNB1 CUL2 CYC1 CYLD DAAM1 DBN1 DCLK1 DCTN1 DCX DDOST DDX3X DDX3Y DDX4 DDX5 DES DGKA DGKE DHRS1 DHX15 DHX9 DLD DLG4 DNAJA2 DNAJC1 DNAJC5 DNM1 DNM2 DOCK8 DPYSL2 DPYSL3 DST DTNA DYNC1H1 DYNC1I1 EEF1A1 EEF1A2 EEF1G EEF2 EFHD1 EFHD2 EHD1 EHD3 EIF3A EIF4A1 EIF5 ELAVL2 ELAVL3 ELAVL4 ENO1 ENO3 EPB41L3 EPHA6 EPRS1 EPS15L1 EPS8 ERAP1 ERC1 ERC2 ETFB EWSR1 EXOC7 F13B F8A1 FAM50A FASN FBLN2 FBXO2 FHL2 FIS1 FOXE1 FOXP1 FOXP2 FYN G3BP2 GABRA1 GALNT13 GANC GAPDH GAPDHS GATAD2B GDA GDAP1 GFAP GIPC1 GJA1 GLUD1 GLUL GMCL2 GNA11 GNA12 GNA13 GNAI2 GNAI3 GNAL GNAO1 GNAQ GNAS GNAT1 GNAT2 GNAZ GNB1 GNB2 GNB3 GNB4 GNB5 GNL1 GOSR1 GOT2 GPD1 GPD2 GPM6A GPM6B GRID2 GRIK5 GRIN1 GRIN2A GRIN2B GRK2 GSN GSPT1 H1-1 H1-2 H1-3 H1-4 HADHB HAPLN1 HCK HCN1 HCN2 HDAC8 HDLBP HK1 HK2 HMGB1 HNRNPA1 HNRNPA2B1 HNRNPA3 HNRNPC HNRNPH1 HNRNPK HNRNPL HOMER1 HOMER3 HSD17B10 HSP90AA1 HSP90AB1 HSP90B1 HSPA12A HSPA1B HSPA1L HSPA2 HSPA5 HSPA8 HSPA9 HSPB8 HSPD1 HTT HUWE1 ICAM5 IDH3G IGF1R IGF2 IL33R IMMT INA IPO5 IPO7 ITIH1 ITPKA ITPR1 ITPR2 JTB JUP KBTBD11 KCNA1 KCNAB1 KCNAB2 KCNC1 KCTD12 KDM5C KDM6A KIF1A KIF1B KIF21A KIF21B KIF2A KIF5A KIF5B KIF5C KIFAP3 KIT KLC1 KLC2 KPNB1 LANCL1 LANCL2 LARS1 LASP1 LDHA LDHB LDHC LGI1 LMNB1 LMNB2 LPIN2 LRRC7 LXN LYN MAG MAN2B2 MAP1A MAP1B MAP2 MAP2K1 MAP4K4 MAPK1 MAPT MARCKS MARK2 MBP MCCC1 MCM7 MDH2 MECP2 MED15 METTL3 MFN2 MGST3 MINK1 MLF2 MMP15 MOG MPHOSPH6 MPP2 MRPL36 MSH3 MT-CO2 MT-ND1 MTA2 MTHFD1 MTMR1 MTOR MVP MYH10 MYH11 MYH6 MYL6 MYL9 MYO18A MYO5A MYO5B MYO6 NAPA NAPB NAPG NARS1 NCAM1 NCKAP1 NCKIPSD NCOA6 NDRG2 NDUFA10 NDUFA13 NDUFA9 NDUFS1 NDUFS2 NDUFS3 NDUFS8 NDUFV1 NDUFV2 NEDD4 NEFH NEFL NEFM NF1 NFASC NIPBL NIPSNAP1 NIPSNAP2 NLK NOS1 NPEPPS NPM1 NSF NUCKS1 NUCLEOLIN NUMBL NUP93 OGDH OGN OPA1 OTOF OTUB1 PABPC1 PACSIN2 PARD3 PCBP1 PCLO PCYT1A PDE1A PDE1B PDE2A PDHA1 PDHB PEX5L PFKL PFKM PFKP PFN2 PHB1 PHF2 PHF20 PHGDH PHKA1 PHYHIP PICALM PIGT PKD2 PKLR PKM PLEK2 PLP1 PLPP3 POR PPFIA3 PPIB PPP1CA PPP1R12A PPP2CA PPP2R2D PPP3CA PPP3CB PPP3CC PRDX1 PRDX5 PRDX6 PRKACA PRKACB PRKCA PRKCB PRKCD PRKCE PRKCG PRMT5 PRPF3 PRPF40A PRRG4 PSMC2 PSMC4 PSMC5 PSMD2 PSMD3 PTK2 PTK2B PTPA PTPN5 PTPN6 PTPRE PURA PYGB PYGL PYGM RAB10 RAB11A RAB11FIP5 RAB12 RAB13 RAB14 RAB15 RAB1A RAB1B RAB2A RAB33B RAB39B RAB3A RAB3B RAB3C RAB3D RAB4B RAB5A RAB5B RAB6A RAB6B RAB8A RAB8B RAD23A RAD23B RAI2 RALA RALB RALY RAN RAP2B RAPGEF3 RASAL1 RBM39 RBMX RGS18 RGS4 RIPK2 ROCK1 ROCK2 RPH3A RPL10A RPL12 RPL18 RPL22 RPL3 RPL6 RPL7 RPL7A RPL8 RPN1 RPS10 RPS13 RPS16 RPS18 RPS25 RPS3 RPS3A RPS4X RPS6 RPS6KA1 RPS6KA2 RPS6KA5 RPS8 RPSA RRH RTN3 SASH1 SATB1 SCAMP5 SCARB2 SCGB3A2 SCN2A SDHB SEC23A SEPTIN11 SEPTIN3 SEPTIN4 SEPTIN5 SEPTIN6 SEPTIN7 SEPTIN8 SET SETBP1 SF3A3 SFN SFXN1 SFXN3 SFXN5 SGK1 SH3GL1 SIPA1 SIPA1L1 SIRPA SIRT2 SLC12A5 SLC12A6 SLC13A3 SLC16A1 SLC1A2 SLC1A3 SLC1A4 SLC1A6 SLC25A11 SLC25A12 SLC25A13 SLC25A18 SLC25A22 SLC25A3 SLC25A4 SLC25A5 SLC2A1 SLC2A3 SLC30A3 SLC32A1 SLC3A2 SLC6A1 SLC6A11 SLC6A3 SLC6A6 SMC2 SNAP25 SNAP91 SNRPA SNRPD3 SNRPE SNX2 SOCS5 SPTA1 SPTAN1 SPTB SPTLC1 SRCIN1 SRGAP3 SRP68 SRSF2 SRSF3 SRSF4 SRSF5 SSB ST8SIA4 STAB2 STARD7 STX12 STX1A STX1B STX2 STXBP1 SUB1 SUCLA2 SUCLG1 SYCP1 SYN1 SYNCRIP SYNGR1 SYNJ1 SYP SYT1 SYT12 SYT2 SYT5 TARDBP TCF25 TCP1 TDRD6 TECR TEKT2 THY1 TJP2 TLR8 TMOD2 TNIK TOLLIP TOMM70 TPM1 TPM2 TPM3 TPP2 TRAP1 TRIM23 TRIM28 TRIM3 TRRAP TSG101 TSKS TSPOAP1 TUBA1A TUBA1B TUBA8 TUBB3 U2AF2 UNC13C UQCR10 UQCRC1 UQCRC2 USO1 USP25 USP5 USP9X VAPA VAPB VARS1 VCP VDAC1 VDAC2 VDAC3 VIM VPS35 VPS45 VSX1 WARS2 WFS1 XPO7 YWHAB YWHAE YWHAG YWHAH YWHAQ YWHAZ ZRANB2
Column: mmc2.xlsx-Input-Unnamed_1
Caption: highlighted, as well as translation-associated factors, RNA-binding proteins, and aminoacyl tRNA synthetases (Figure S3A; **Table S1**)  Table S1. List of HTT binding partners submitted to STRING analysis, related to STAR Methods and Figure S3The HTT binding partners were identified by Shirasaki et al.28

Paper: PMC10522804
